Paper: PMC2671515
Gene lists read by software from the paper's tables and supplementary files (Rummagene). Names were converted to human gene symbols, whatever the organism studied; row order is not kept.

Column: 1477-7827-7-28.nxml--Alternative_nomenclature
Caption: reverse transcribed using Superscript-RT II (Life Technologies, Karlsruhe, Germany) in combination with either a **1**  Oligodeoxynucleotide primer pairs used for PCR amplificationKCNMB1KCNMB2KCNMB3KCNMB4KCNN1KCNN2KCNN3KCNN4SK4, KCa3.1
Genes (8): KCNMB1, KCNMB2, KCNMB3, KCNMB4, KCNN1, KCNN2, KCNN3, KCNN4
